Gene lists read by software from the paper's tables and supplementary files (Rummagene). Names were converted to human gene symbols, whatever the organism studied; row order is not kept.

Genes (916): EIF5A, ZSCAN29, IK, HLA-F, DDX42, VWA8, USP35, STRN3, PLEKHB1, NDUFV3, SMCO4, SMIM10L1, TXLNB, PPIL3, GRN, CHST9, TMEM250, HLA-DPA1, SVBP, HMGCL, DNASE2, RCHY1, SLC28A2, CRYZ, YBEY, MUC20, SMAD6, SPATA31G1, KNSTRN, DGCR6, ELFN1, VIPR1, ULBP3, DECR2, GTF2IRD2, SLC41A3, RBM6, GARRE1, GNG12, ROR1, TNFRSF1A, NBPF3, EMILIN1, ZMYND10, XYLT2, SLC7A6, LACC1, DNAJC15, GSTM3, PXDN, DBN1, SETX, CREBRF, NUP42, NME6, AMH, NMRAL1, MRPS6, SETD9, RAB15, OR10A2, ZNF311, KIF17, PHLDA2, CCZ1B, SRA1, SLC25A45, MTPAP, CTBP1, PSMB1, KDM1B, RMDN2, COG8, HMBOX1, MEX3D, SLC35B4, FLG, GRAMD1B, SRGAP2C, PCYT1A, SMG7, CRHR1, SOAT1, SPRN, POLI, LRRFIP1, FAM149A, RDH11, TGFBR1, NBAS, TUBA1C, IL17RE, ZMAT2, ULK4, HOPX, IL16, TMEM106C, SGCB, FAM131A, MANBAL, QPCT, FTCD, VWCE, LDAH, LOC124902694, RMDN1, RNF2, PDLIM4, HLA-B, ITPA, TMEM80, PRKD2, PLXDC2, CDK10, DCAF4, MTG1, COLGALT2, C5orf63, ROPN1B, OSTC, MOCS2, PLPP2, RNF113B, GET1, NUSAP1, DIRAS1, TFB1M, SYCE1L, TM2D3, CLASRP, VSTM5, TCEANC2, ZNF266, PHOSPHO2, TTC32, PRKCD, FOXRED1, PIWIL2, SCGB2B2, FAM53B, PUSL1, ATP5ME, F12, SRPK1, ERV3-1, HIC2, METTL27, SMYD4, ATP13A4, RBM43, MAT1A, GRIN3B, RBP1, MARCHF11, BMP8A, VKORC1, ZSCAN22, GAA, CCDC169, B3GALNT2, PTBP2, SMIM8, CIB1, IQCE, RPTOR, TNR, CYP4V2, BET1L, SPSB2, LRRC37A, PSMC3, ATP6V0E2, FSD1, CD2AP, MGMT, MRPL28, ACTN1, IFI27L1, COL9A2, PPDPF, PRDX1, VRK1, YWHAQ, ARL17B, IRF2BPL, EPHX1, MED24, SH3BP5L, XKR9, TBCK, HLA-DRB5, CAPZA1, CHKA, TTC27, BATF3, AMACR, IKZF2, C14orf119, SUMF1, YME1L1, DPH3, UBA6, SMIM19, AMFR, DCAKD, ADSL, RPAP3, PFN2, SGPP2, GLDN, LAMB2, NUP88, DOC2B, RHD, CYP4A22, ENTPD6, PDIA2, EXOSC3, NAPRT, GSTM2, C12orf60, TIPRL, TSC22D2, LY6G5C, UPK1A, RGS6, WASHC2C, LUC7L2, WBP2NL, SLC6A17, FAF1, CENPX, RNF187, BZW1, POU3F3, PIEZO2, FAT2, DALRD3, TSTD1, MTG2, PLEKHG2, OPN4, CHRNA5, KLHL10, RMI2, PGD, FAHD1, ADCK1, CBR1, ZNF429, PWP2, GSTP1, HAGHL, CRABP2, MGST3, SCRN2, ZDHHC22, ITCH, MCM9, OGA, CTTN, ARHGAP5, TIGD3, KIF6, SLC2A10, ASAH2, LRRC3, AKR1C2, FBXL17, STAM2, RESP18, RNASEH2C, ARL17A, IQCN, PIGQ, PILRB, NUP58, RRM1, WFDC3, HAX1, SLC26A11, ANAPC13, BTBD9, BUB1, TRIM69, NTAQ1, MOB1B, ANKRD30B, STRADA, EXOSC7, PCDHB10, TUFT1, NPTXR, LYSMD1, TRIP4, NAGA, HLA-DQB2, TVP23B, NCLN, SIRAL2, ACOT1, SEMA6A, SCP2, SOHLH2, NLRP2, DHRS13, BEST4, CCK, RASL11A, PSPH, DHCR7, TSPYL4, NFYC, MET, SEMA5A, PPOX, ARPC5, ARMH1, LRRC37A2, FARP2, TLX3, KCNK15, TCN2, ACVR1C, GOLGA6L9, DDX11, POLRMT, NPIPA1, LNP1, IFT122, CNOT9, UVSSA, RETSAT, SHMT1, MRPL21, SMIM13, MAT2B, PLCD3, ATP6V0B, RBM22, SLC25A23, UBE2Q2, ENDOG, FAM222B, TMEM177, BCR, SFTPD, U2AF1, ADAM17, POGLUT1, BAIAP2L2, TMEM181, QPRT, XRRA1, MTHFS, GSTT2B, SLC10A4, GALNT2, INTS1, GGA3, ALDH7A1, COPG2, CADPS2, HLA-DRA, RGS14, UFSP2, MYO1E, NUDT14, EXOC3, ACBD3, RAD54L2, TMEM255B, FN3KRP, PELP1, GMNN, SIL1, SMAD7, TRIOBP, DYNC2I1, NDST4, CDC42, NR5A2, SERF1A, SYT3, CHCHD5, DOP1B, LLGL1, GALR1, ATG10, RNASEL, ITPKB, DPY30, GTPBP4, TRA2A, PLA2G7, TYW3, NEIL3, KRT19, TSPAN10, EMC9, HDAC10, SURF1, TIPE2, CRYBB2, PPP2R2B, TUB, QRSL1, TMEM128, C3orf18, RNF175, NDST1, ASAP1, SH2B2, TC2N, GOT2, RNF152, SLC41A1, CDC26, LRFN5, NRG4, GFRA1, ASRGL1, UEVLD, GNMT, TRAFD1, TEFM, RAB11B, MAPDA, KIAA1586, SZT2, TPGS2, ITGA6, PPP1R14A, AZI2, HIBCH, NYAP1, CHURC1, THAP5, PPIA, KLRG1, COX11, RRP12, ADORA2B, DENND6A, HLA-DQB1, FAH, CD46, MRPL54, CEP85L, PGM2L1, EIF2AK1, A2ML1, CHRFAM7A, SNX32, ATP5MC2, NTRK2, POLR2D, SH2D7, HLA-G, HACD2, UTS2, LDAF1, HPF1, PRRG4, EDEM2, LRRK1, SELENOW, SERINC2, RBM23, NUTF2, GLIPR1L2, BORCS7, DTD2, CALHM6, PTCH2, LSM6, TOP1MT, ALDH2, TRIM6, MIX23, WDR86, TBC1D14, CAMKV, PITPNM3, MAPK12, TAF6, GSDME, CCDC13, NIT2, MTFR1, RPSA, PNO1, CLEC4G, LYRM9, CLCN7, SDHC, RAET1G, HSPA4, RNASEH2B, SUPT3H, GPR137B, DNPH1, ZNF124, RPS28, JPH3, IRF5, GRB2, TMEM233, GATC, CCAR2, ROBO2, TLCD3A, POLR2L, TBX2, PFKFB4, EBPL, FAM133B, NCBP2, BBS9, CFHR1, STYXL1, NEIL2, USF1, HLA-DMA, ZFAND1, CD14, HBS1L, THEM4, APIP, CTNNB1, OR7D2, PDE5A, SEC14L1, ACVR2A, NDST2, PTH, NCOA3, IL17RC, GRIK4, SLC44A3, TNFRSF9, TSGA10, TFF3, TSFM, RPL9, RIMKLA, COA6, SOWAHA, PIBF1, TSPYL1, PARP14, COL16A1, RASL11B, GNG2, GOLIM4, EFHB, EMC2, TMEM63B, CRIPT, PCDHA10, DMAC2L, THAP8, ZSWIM1, CHMP1A, QARS1, BCAT2, C1QA, RGPD8, LRRC37A3, LIPA, CIDEA, LIAT1, IFITM3, USP22, FXYD6, PEPD, HEBP2, CELF6, PAX8, TMEM183A, PHACTR4, RPAP1, SASH1, SLC35F6, BMP2K, WIPI1, TPD52L1, ZP3, NDUFA6, ZIK1, TDRD5, XAB2, RYR2, FRA10AC1, SLC25A26, CCDC57, RAB36, KASH5, CDC7, MTHFD2, ARHGAP22, SLC25A15, ASIC2, ANXA4, TPSB2, EEFSEC, MTBP, CFAP410, NPIPA5, NAPB, CPLX1, GALC, NT5DC3, VPS8, CPNE1, MITD1, EXOSC6, MTRF1L, KCNQ4, MZT2A, BTBD6, ZNF512B, BLOC1S3, PLGLB1, RPL7L1, TP53RK, POLR1D, CENPM, NKAIN4, RAB40B, KANSL1, UTP18, RPS23, TGFB1I1, RGS19, CCZ1, ZNF490, ZNF7, TCF19, SPAG17, MPHOSPH6, LRRIQ3, GLUL, S1PR1, RPA3, ACCS, SLC25A27, RNF5, TMEM132A, IQCB1, S100A10, H1-0, TMEM205, ZNF286A, BAALC, PTTG1IP, PGAP6, THNSL2, ZNF880, MGST2, BMP6, EIF3C, SELENOM, RPS5, STAG3, ANKRD36B, TDRD1, UBL3, DIS3L, METTL14, TRIT1, STK39, GEMIN7, PSMA4, TOP3B, CIMAP3, RCBTB1, GABRA4, MMP24OS, YWHAE, NUCLEOLIN, NECTIN2, TMEM229B, HCN2, FKBP11, ANKRD40, SPATA20, KIF25, SPATC1L, KYAT3, FAM240C, RASGEF1C, HNRNPH1, TMBIM4, ARL2BP, ABCF3, ECH1, RPS6KL1, CDC42SE2, MOGS, TMED4, ATIC, ZSWIM7, SCN11A, SYTL2, SLC9A3, SLC30A10, USP15, PTGER3, TP53I3, NSA2, SLC39A8, ZBTB8B, SUN1, SRR, MARCHF2, OSGEP, HLA-DRB1, MXRA7, TGOLN2, OBSL1, OIP5, DDX56, ABR, SYMPK, UGGT2, DPY19L1, C17orf75, KLK10, C9orf72, APOBEC3G, TTC23, WASHC3, MGRN1, GFOD2, CSNK2A2, FAM227A, DHX57, ALOX5AP, IGSF3, SIK1, DBF4B, TRAPPC4, TAS2R43, GSTZ1, CD36, PSMF1, HLA-A, ATP23, ACAA2, ALG8, PLA2G4B, OGFOD3, HSD17B12, CDKAL1, BRI3, ADAM15, ORMDL1, PRDM12, RAB3B, GSTO2, PRDM8, MANF, SAXO3, NT5C3B, GSK3A, TECPR1, RHBDD3, ZPLD1, YKT6, MORF4L1, GLTP, DDT, ZSCAN23, PRPH2, PHF5A, RPL12, AVL9, C1orf52, PPA2, WDSUB1, SPP1, SCAPER, C6orf118, SCAMP5, MAFA, ANAPC15, CHPT1, AKR1C1, DRC8, SKA1, SLC25A41, IMPA2, IFIT1, UROS, ZNF557, TRPV2, TRAPPC9, KANK3, HSPA1B, PILRA, LTBP3, TCP11L1, SLC68A1, EPHA8, DRICH1, NEK3, SFXN1, PNMT, RWDD2B, PRH2, SLX9, HEPHL1, DHFR, CENPQ, POMZP3, RFPL2, TACC3, PHYH, SAR1A, MED30, GUCA1B, FTSJ3, DMAP1, STT3A, GPR183, POM121, CCDC74A, ZNF85, TAF13, CCN3, RAD52, ZNF510, POLM, CRHR2, SPMIP8, HEATR3, RNF39, SPMAP2L, PSTPIP2, SMAD3, LRRC8B, POLE, TMEM17, VARS2, SDSL, DDX51, CRISP2, CPNE3, PRR4, MRPL34, EPHX2, TIMM23B, COL26A1, SLC38A1, NAAA, RBBP5, CBS, UQCC1, CCDC85B, WIPF2, ZRANB3, GATD3, NPIPB2, HAP1, GRWD1, BMPR1A, MAGEF1, DHRS1, PCDHA11, NDUFB2, CERT1, MFSD6, GCLC, TMEM151A, KIF24, LGALS3, CNN3, SETD4, SLC22A31, PPARD, DCLK2, PIGP, NQO2, SMPDL3B, PEX6, CHRM3, ITGB3BP, HIP1R, TANC1, CDHR2, COQ5, ECHDC2, TIMM13, HYAL3, ARL3, RAD50, USP6, TRMT61B, EPS8L1, HEMK2, STMP1, D2HGDH, PCDHB4, FLYWCH1, GIGYF1, TMEM45A, LINGO1, FAM135B, PFKFB3, PCDHA9, ABI3BP, GCNT2, BPHL, ADA2, TRIM5
Column: media-2.xlsx-eQTL-ensembl_gene_id

Genes (919): POLE, TRMT61B, TCF19, GSTO2, KCNQ4, SELENOM, NFYC, EEFSEC, GARRE1, RPL12, PSMF1, RPAP3, ALG8, ARL2BP, F12, MMP24OS, TSPAN10, DALRD3, CDC42SE2, UBL3, PNO1, RNASEH2B, NKAIN4, WASHC2C, EPHX2, HAX1, IMPA2, GCLC, LY6G5C, SUPT3H, LRRC3, SELENOW, RBBP5, NDST1, LDAF1, ANKRD36B, BPHL, FRA10AC1, NYAP1, TRAPPC4, DMAC2L, DPH3, PCDHA11, ZPLD1, CCN3, NR5A2, OBSL1, PSPH, CIDEA, DGCR6, TLCD3A, SCGB2B2, TDRD1, TP53RK, PGM2L1, IQCN, RNASEL, CDC42, SYCE1L, MARCHF11, SPMAP2L, HEPHL1, VWCE, TRIM5, PRKCD, SRA1, SPATA31G1, PAX8, SIL1, MEX3D, OR7D2, ATP13A4, NUP42, BTBD9, IK, LRRFIP1, TFF3, SPAG17, BZW1, TMEM132A, NAGA, KIF6, TAS2R43, RFLNA, U2AF1, USP6, RAD54L2, NEIL3, CCDC13, HYAL3, GRB2, ARL17A, CHPT1, ZNF124, RBM6, SETD9, RHBDD3, COG8, ERV3-1, CADPS2, SLC25A15, ATG10, S100A10, TSGA10, TMEM63B, TRIM69, RNF113B, XRRA1, SERINC2, SMYD4, NDST4, POM121, SPMIP8, LUC7L2, APOBEC3G, RIMKLA, ACOT1, CRHR1, VSTM5, NCOA3, B3GALNT2, GRN, NBAS, CNN3, IGSF3, SLC35F6, PLEKHG2, TPGS2, SLC35B4, ADAM15, SERF1A, PUSL1, FTCD, MTRF1L, PRDM8, MFSD6, CCDC169, PEX6, IQCE, ANKRD40, HMBOX1, SDHC, GSTM2, TRIOBP, SCN11A, IQCB1, ADCK1, DHRS1, BTBD6, CAPZA1, KASH5, NTRK2, DOC2B, RFPL2, FAM227A, EPS8L1, GMNN, SMAD3, SKA1, FLG, LTBP3, SASH1, NPTXR, S1PR1, RMDN2, ACTN1, TC2N, WBP2NL, FN3KRP, SLC25A41, RETSAT, MGRN1, FAT2, CFHR1, ECHDC2, GOT2, CHCHD5, RRM1, NPIPA1, GAA, SEMA6A, SPSB2, PHYH, DRC8, WASHC3, KLHL10, RNF39, NT5C3B, COL16A1, YWHAE, THAP8, CSNK2A2, SMAD6, LYSMD1, CPNE3, CLCN7, PLGLB1, DHX57, RPA3, NAPB, FAH, TCP11L1, ZNF7, SPATA20, DOP1B, BAIAP2L2, RPL9, HLA-DRA, SLX9, CHRFAM7A, SLC6A17, POLM, ZNF85, HDAC10, RWDD2B, PTGER3, SZT2, UGGT2, ATIC, CIMAP3, EMC9, EIF5A, RBM43, PITPNM3, HSD17B12, TRPV2, UEVLD, CERT1, ATP6V0B, TBCK, SPATC1L, NUSAP1, NUTF2, SLC25A26, DDX11, SRR, GPR183, DTD2, TP53I3, RPTOR, TRA2A, ZMAT2, LRRC37A, NUCLEOLIN, FBXL17, TSPYL4, BET1L, USP35, ANXA4, BCAT2, CPLX1, TMED4, RNF175, XKR9, ACBD3, MANF, RNF2, POLR2L, C9orf72, TGFBR1, KANK3, SNX32, PEPD, SIRAL2, GALC, LDAH, FAHD1, DDX56, DBF4B, CTNNB1, SPP1, ADA2, DMAP1, ZNF470-DT, ZNF512B, PHOSPHO2, CCZ1, ASAP1, ZNF429, RNF5, SLC44A3, USP15, ZNF311, CCZ1B, NUP88, GALR1, TMEM205, GSTP1, NPIPB2, VPS8, WIPI1, MTHFS, SEC14L1, PPDPF, QPRT, PILRB, TUB, IL16, ACCS, DECR2, NUDT14, RHD, FKBP11, ANAPC13, SGPP2, ITPA, LSM6, TYW3, PPP2R2B, ENTPD6, TSPYL1, POGLUT1, COL26A1, UROS, EDEM2, QPCT, PDE5A, GATC, SRPK1, RAB11B, TMBIM4, MRPL21, PSMA4, PPARD, SRGAP2C, CENPM, ZIK1, STYXL1, LGALS3, EPHA8, HPF1, LIPA, SETD4, BMP6, CD36, DBN1, PRKD2, ALOX5AP, TAF6, VWA8, AMFR, KIF24, KCNK15, TMEM181, SLC41A3, ACVR2A, ELFN1, GLIPR1L2, HEMK2, DDX51, SLC2A10, PTH, TNFRSF1A, GOLIM4, PHACTR4, GLTP, SLC68A1, DPY30, MITD1, A2ML1, RMDN1, FXYD6, IRF5, HFE, CD2AP, RAB15, ATP6V0E2, POLR1D, LLGL1, TMEM255B, SUN1, CLASRP, DNAJC15, HAP1, HIBCH, TUFT1, MZT2A, RGS19, MORF4L1, SH3BP5L, ADAM17, STAG3, SLC39A8, CHURC1, CENPX, TCN2, ANAPC15, PCYT1A, PXDN, CEP85L, GUCA1B, SMIM13, HLA-DRB1, FARP2, MTBP, CYP4V2, POLI, EXOSC3, RNF187, HLA-A, GCNT2, LINGO1, EMILIN1, SLC41A1, HOPX, WDR86, TMEM229B, YWHAQ, DCLK2, ARL3, PARP14, TRIM6, LIAT1, DIRAS1, GFOD2, RBM23, THEM4, PFN2, PSMC3, PRR4, BRI3, NUP58, GET1, MGST3, MED30, BBS9, TNR, TMEM106C, H1-0, ITCH, KYAT3, PWP2, SFXN1, TPSB2, TRIT1, FLYWCH1, CDC26, WDSUB1, SCRN2, ZP3, CRYBB2, CCDC57, CRISP2, HIP1R, INTS1, TMEM183A, PGD, MARCHF2, SOWAHA, HLA-DPA1, STMP1, GATD3, CDC7, SYTL2, MED24, ASIC2, HEATR3, RPS28, PILRA, HMGCL, EXOSC7, MOCS2, PRRG4, QRSL1, ENDOG, RCBTB1, ULBP3, NSA2, EIF3C, HLA-DRB5, LRRIQ3, LACC1, TBC1D7, MTG1, PLEKHB1, PPIL3, TEFM, C17orf75, ECH1, TRAPPC9, SURF1, PCDHB4, BAALC, HLA-DMA, UBA6, CRIPT, STRADA, AMH, ZSCAN29, ULK4, NRG4, ABI3BP, TANC1, NME6, SMAD7, FAM53B, EFHB, VARS2, SEMA5A, COL9A2, SUMF1, FAM131A, TGFB1I1, EPHX1, COX11, TMEM233, MAPK12, OR10A2, MAPDA, CHRNA5, TTC23, PGAP6, KIF17, CRHR2, HLA-DQB2, HLA-DQB1, DDX42, NCBP2, NAPRT, TACC3, C6orf118, FTSJ3, MANBAL, RASL11B, MRPL28, CREBRF, RMI2, MGMT, RPL7L1, MUC20, SMG7, C12orf60, C1QA, UPK1A, CIB1, ITGB3BP, CRYZ, PNMT, AMACR, SH2B2, RAD50, YME1L1, HIC2, USP22, GNG2, SYMPK, SOHLH2, RYR2, RASGEF1C, BMP8A, SAR1A, DNASE2, KDM1B, TVP23B, MRPL34, VKORC1, PLXDC2, PPOX, SOAT1, TSTD1, ITGA6, TXLNB, NDUFB2, UFSP2, AKR1C1, ZRANB3, LNP1, CHMP1A, XYLT2, TIMM23B, ATP5ME, CDHR2, D2HGDH, TRIP4, ORMDL1, PIGQ, ABCF3, MAT2B, CD14, GSTZ1, PCDHA10, HNRNPH1, OIP5, PDIA2, GGA3, GIGYF1, THNSL2, GLUL, MYO1E, ARL17B, CLEC4G, EMC2, MAFA, RAB36, TMEM151A, APIP, ZNF510, SLC7A6, HBS1L, GNG12, OGFOD3, NLRP2, RAET1G, FAM133B, KIF25, PPP1R14A, PELP1, ZNF286A, YKT6, UVSSA, STT3A, NCLN, DDT, ZSWIM1, TNFRSF9, COQ5, MPHOSPH6, GSTT2B, METTL27, PIBF1, PIGP, RPS5, NEIL2, DCAKD, LAMB2, SLC22A31, CAMKV, GTPBP4, PFKFB3, GALNT2, MAT1A, ZNF557, ZSWIM7, C14orf119, MGST2, MTFR1, GSDME, SCP2, DNPH1, DHRS13, ZSCAN23, KIAA1586, PSTPIP2, CDK10, TUBA1C, RGS14, FAM135B, RRP12, PTBP2, IFT122, RPS6KL1, GSK3A, STAM2, GRIN3B, TSC22D2, PIEZO2, TECPR1, SCAMP5, PRDX1, SLC26A11, MOB1B, GRWD1, RAB3B, XAB2, C3orf18, ROBO2, POLR2D, TSFM, SLC28A2, NBPF3, CHST9, SPRN, ZSCAN22, NDST2, CCK, ADSL, UTS2, ZDHHC22, FSD1, PLA2G7, MET, AVL9, BORCS7, COA6, SFTPD, TBX2, PCDHA9, QARS1, RAB40B, ATP23, OGA, CTBP1, DRICH1, C5orf63, BCR, SMCO4, POLRMT, UTP18, COLGALT2, ZNF490, ACVR1C, EXOSC6, SLC25A27, SHMT1, TMEM80, IFI27L1, KNSTRN, NEK3, PLPP2, ALDH7A1, TMEM250, ACAA2, SMPDL3B, JPH3, SLC9A3, IFITM3, IKZF2, SGCB, AZI2, BMPR1A, RNASEH2C, DENND6A, SMIM10L1, MTHFD2, TIPE2, TMEM45A, RCHY1, CBR1, TOP3B, RASL11A, RDH11, ALDH2, HLA-B, KRT19, FAM222B, CNOT9, ARHGAP22, BATF3, DPY19L1, ROPN1B, FAF1, BEST4, TCEANC2, SLC25A45, SLC25A23, OPN4, POMZP3, MRPL54, SVBP, RPAP1, BLOC1S3, LRRK1, ATP5MC2, GRIK4, ZMYND10, HLA-F, RGS6, CCDC74A, MAGEF1, FAM240C, GNMT, TMEM128, RESP18, HSPA4, STRN3, MTG2, ADORA2B, YBEY, TMEM17, EIF2AK1, ZBTB8B, MRPS6, SETX, CTTN, ASRGL1, FOXRED1, LRRC37A2, MIX23, TTC27, MXRA7, ZNF266, TIPRL, KHDRBS2, WFDC3, DCAF4, SCAPER, RAD52, SLC10A4, RBP1, ITPKB, PRDM12, RPSA, PSMB1, TRAFD1, CHRM3, SMIM19, CRABP2, NT5DC3, IFIT1, ZFAND1, UBE2Q2, NDUFV3, CD46, PTTG1IP, CYP4A22, RNF152, SDSL, OSGEP, LYRM9, PLCD3, GLDN, ARHGAP5, PRPH2, THAP5, CCDC85B, RBM22, PHF5A, TIMM13, NDUFA6, ABR, TPD52L1, CBS, USF1, PIWIL2, DHCR7, HSPA1B, PPA2, SMIM8, VIPR1, NIT2, TM2D3, RGPD8, CCAR2, KLRG1, CELF6, TOP1MT, TBC1D14, PPIA, CPNE1, TMEM177, LRRC37A3, COPG2, PFKFB4, SIK1, POU3F3, EXOC3, MCM9, CENPQ, IL17RE, ROR1, ANKRD30B, VRK1, PDLIM4, TDRD5, ARMH1, PCDHB10, NQO2, HACD2, GFRA1, ASAH2, HCN2, GTF2IRD2, DYNC2I1, ARPC5, NPIPA5, FAM149A, GOLGA6L9, NMRAL1, HEBP2, WIPF2, CFAP410, TAF13, RPS23, LRRC8B, HLA-G, PRH2, HAGHL, GRAMD1B, PLA2G4B, TFB1M, ZNF880, GABRA4, AKR1C2, CALHM6, TGOLN2, BMP2K, CHKA, MTPAP, KANSL1, TTC32, SLC38A1, MOGS, IRF2BPL, EBPL, TIGD3, NAAA, DHFR, NECTIN2, NTAQ1, SYT3, PHLDA2, PTCH2, BUB1, UQCC1, SH2D7, METTL14, CDKAL1, GPR137B, IL17RC, GEMIN7, LRFN5, SLC30A10, DIS3L, TLX3, STK39, KLK10, C1orf52, OSTC, GSTM3
Column: media-2.xlsx-eQTL-hgnc_symbol

Genes (363): GIN1, TGFBR1, C4orf46, API5, SGCB, ZNF670, TPD52, VASH2, ZBTB26, ERI2, INF2, HEATR5B, NDC1, ARSB, ZNF524, MGP, ZNF112, MARK4, ACKR1, IGSF6, LBR, ZBTB6, CUL4B, CCDC117, ATL2, SCAMP1, RAB24, TP53INP1, TMEM164, FBXL16, EIF2AK3, TNK2, MESP1, DNAJB2, SETBP1, SLC30A7, PRDM10, NBPF19, SUV39H2, MBTPS2, SNX22, CSGALNACT2, GCHFR, TTC9B, MUC20, ATL3, TNRC18, LGR4, ARRDC3, CSAD, CLIC4, CGGBP1, CDKAL1, F12, NUP205, KIF18A, FGF17, TSLIG2, NFYA, LNX2, QSOX2, NENF, USP12, COL5A2, ABCA6, YOD1, LIG4, ZBTB47, HSF4, GNA13, ADGRB1, GPRC5B, REX1BD, TSPYL5, ANTKMT, PLCL1, AP1G2, B4GALNT4, RMI1, ABCE1, MYO16, OBI1, SGPP1, NUDT21, DDX17, USP38, ZZZ3, GALR3, RAB8B, SH3BP4, ENPP4, NUP188, SIDT2, ACAP1, FAM91A1, UTP15, GOLT1B, CSE1L, C1orf198, RABAC1, TMEM74B, PCDHB16, CDC7, OBSCN, EDEM3, BCAT1, MAP3K1, LMBRD2, C1QTNF4, GCAT, RAB6C, RHOF, CCNG2, SHANK3, MATK, RNF138, AFF1, GMFB, ZFP37, SLC6A15, AHNAK2, FPGT, ZNF594, TXNDC16, PSAT1, RAB27B, SETD1A, NDUFB7, ZKSCAN2, IPO11, FEM1C, ISOC2, NEDD1, MT3, MYO9B, LRIF1, RFLNB, ZNF501, LIN7B, BLOC1S1, RNGTT, PTP4A1, SAXO5, MISFA, SMAD5, ZGLP1, ZNF84, RNF208, PIGK, TTC7A, SEL1L, NLGN2, RARB, MOB1B, ZNF518B, SNX30, FHIP2A, PLCXD2, SAMTOR, CDC20, ZNF841, SCNN1D, DCDC2, ZNF184, BBS10, CMIP, COL7A1, OPA1, STT3B, MANEA, ZFP1, DNAH1, NEK7, TRIM41, TRPM8, SDE2, HYCC1, ACVR2A, CEMIP2, RB1, DNAJB4, GPAM, ANLN, TWF1, TMPO, LRP12, RAD54B, SMARCAD1, SPMIP6, EXOC5, ANAPC1, VMO1, ETNK1, JOSD2, CLDN12, NUDT8, RANBP6, CKAP2, ZNF468, PWWP3B, KIF15, CITED4, MCL1, HMMR, PDCD7, FAM174C, MIER3, NOXA1, DCXR, DPY19L4, PDIK1L, CFAP119, SP4, NRAS, PRRC2A, IQCN, SLC25A24, SCYL2, SIRT1, PM20D2, LIN7C, RADX, FAM117B, AMH, RAI14, DMPK, NCAPG2, PAQR6, BROX, CACNG8, ARL6IP4, STARD9, NCAPD2, ARHGAP28, TBKBP1, SCAND1, METRN, IKZF5, VPS26A, SPEF1, NUP160, YES1, ACADSB, STYX, EXD3, MIOS, HSPA13, ZNF548, DOT1L, ZKSCAN8, ZMYM6, TM9SF3, HAGHL, TMED7, DHDH, H2BC15, DCLRE1A, SMARCA5, ACSL4, SOCS6, KPNA5, TMEM191C, KCNC1, PCDHGC4, BBS12, ABCD2, ZDHHC19, SLC25A40, ANO8, SEMA4G, ZNF615, KANK1, COMTD1, TBK1, ZNF614, STK38L, SEC24A, B3GAT1, KLF10, EGFL7, RRM2B, NAA50, PRKAA1, THAP2, UQCC3, KPNA1, ZXDB, CLEC2L, PROS1, CNOT1, MTLN, CACNA1A, CCDC107, ZNF654, ARL5B, FBXO30, ZFP62, ZBTB21, SNX29, SNX13, TOP2B, MCRIP2, G2E3, ADAM10, WASHC4, MFAP3, NICOL1, TIMP2, GABPA, TP53BP2, YTHDF3, MGLL, IFT70A, TMEM160, KLF9, ARSA, CORO6, GNPNAT1, STAG1, DCP2, DDT, ATP5F1D, RAB21, GMFG, HIPK3, POLR1B, LRRC40, ATP13A3, CAND1, FAM135A, CEP44, KCNV2, BAIAP2L2, IQSEC3, ZBTB11, MTFP1, NAMPT, FBXL3, NEIL1, SLC33A2, TFRC, RELCH, BIRC2, CDC50A, CCDC85B, POLK, ZBTB33, TMX1, C17orf114, LRRC17, NOP9, RASGRF1, DYNC2I1, ASPNAT, ELMOD2, CHD5, UBE4A, ST8SIA5, SLC38A2, CDK17, MICALL2, NHSL3, ARHGAP27
Column: media-3.xlsx-DiffGenes-ensembl_gene_id

Genes (364): KANK1, CHD5, C17orf114, CSAD, STK38L, CDKAL1, GCHFR, DNAH1, CACNG8, MISFA, CLEC2L, LIN7C, ATL2, FBXL16, TWF1, ARL5B, ARL6IP4, USP38, TOP2B, RAD54B, NRAS, LRRC40, TRIM41, MGP, NEIL1, VASH2, STT3B, FGF17, SCYL2, RNF208, ISOC2, SAMTOR, TP53BP2, COMTD1, UQCC3, SCNN1D, RABAC1, RAB24, EXOC5, LRP12, TIMP2, DMPK, SCAND1, MESP1, LRIF1, MTLN, MGLL, NUP205, TXNDC16, NBPF19, SIDT2, SNX22, POLK, ANTKMT, MIOS, CKAP2, SETBP1, SHANK3, NFYA, GNA13, KLF10, ZNF614, CDC20, MUC20, TP53INP1, GOLT1B, IPO11, OPA1, EXD3, G2E3, RAB21, SUV39H2, ZBTB11, IFT70A, MYO9B, COL7A1, ANLN, PCDHGC4, RAI14, HMMR, ZBTB21, CEMIP2, ZFP37, VMO1, RB1, ANAPC1, BBS10, ADAM10, GCAT, PCDHB16, LIN7B, MCRIP2, GIN1, API5, ARRDC3, ELMOD2, KPNA5, ZFP62, FAM91A1, ABCD2, SPMIP6, FEM1C, STARD9, TMEM160, ERI2, ZKSCAN8, ZBTB33, MANEA, PDCD7, SEC24A, ZXDB, NHSL3, SDE2, SCAMP1, GABPA, NOMO2, TMEM191C, TMX1, ZNF84, ASPNAT, TNK2, FAM117B, EDEM3, MYO16, KPNA1, PLCL1, DOT1L, LMBRD2, NEDD1, ZMYM6, NDUFB7, EGFL7, SLC6A15, CEP44, SEMA4G, RFLNB, AP1G2, ABCA6, PRRC2A, RANBP6, BAIAP2L2, MOB1B, TBK1, QSOX2, DDT, STYX, ANO8, CFAP119, BBS12, ARHGAP28, TPD52, DCDC2, MARK4, DCP2, YOD1, CCNG2, ZBTB6, SETD1A, DCLRE1A, YTHDF3, SLC25A40, TSPYL5, MT3, TM9SF3, AHNAK2, ZNF501, SMAD5, FPGT, TNRC18, SLC30A7, C4orf46, ZBTB47, RHOF, PTP4A1, SMARCAD1, RASGRF1, F12, NLGN2, GMFB, CDK17, ENPP4, ZKSCAN2, SOCS6, THAP2, GNPNAT1, TMED7, ZNF594, NENF, MIER3, RAB8B, NAMPT, ATP5F1D, NICOL1, ATL3, ETNK1, NCAPD2, ZNF654, SNX13, IQSEC3, PM20D2, ZNF468, MFAP3, GALR3, LBR, BCAT1, ZNF615, NOXA1, TMEM74B, SEL1L, H2BC15, RAB6C, ST8SIA5, DCXR, MCL1, DNAJB2, HIPK3, BLOC1S1, PSAT1, ATP13A3, DYNC2I1, NCAPG2, SGPP1, B3GAT1, UTP15, LIG4, SLC25A24, CDC7, MICALL2, KIF15, GPRC5B, C1QTNF4, PAQR6, POLR1B, RNGTT, CCDC117, WASHC4, CLIC4, NDC1, ZFP1, NUP188, ARSA, EIF2AK3, PWWP3B, PDIK1L, GPAM, FBXL3, CLDN12, PRKAA1, MBTPS2, KLF9, ACSL4, RARB, NAA50, MATK, LGR4, SMARCA5, DDX17, PROS1, NEK7, ZNF518B, LRRC17, SP4, CORO6, SLC33A2, CACNA1A, YES1, HEATR5B, ZNF548, AFF1, AMH, ZNF670, TBKBP1, CSGALNACT2, ZDHHC19, ZNF841, RRM2B, CGGBP1, CCDC107, B4GALNT4, ZNF184, FHIP2A, ACADSB, TMPO, SNX30, REX1BD, FAM174C, SH3BP4, TRPM8, ZNF112, CMIP, COL5A2, TMEM164, UBE4A, BROX, NOP9, ZBTB26, PIGK, CDC50A, VPS26A, RELCH, FAM135A, IGSF6, IQCN, DNAJB4, TTC7A, HSF4, IKZF5, CNOT1, METRN, TGFBR1, OBI1, ZNF524, CUL4B, TFRC, NUDT8, ACAP1, ARSB, GMFG, USP12, ABCE1, ACVR2A, HYCC1, SAXO5, C1orf198, FBXO30, CAND1, ZGLP1, ADGRB1, PRDM10, SPEF1, LNX2, DHDH, CCDC85B, MAP3K1, MTFP1, RADX, SGCB, CSE1L, SLC38A2, JOSD2, ZZZ3, KIF18A, TSLIG2, KCNV2, INF2, RAB27B, ACKR1, SNX29, NUDT21, ARHGAP27, OBSCN, DPY19L4, SIRT1, PLCXD2, HAGHL, KCNC1, STAG1, RMI1, NUP160, BIRC2, CITED4, HSPA13, TTC9B, RNF138
Column: media-3.xlsx-DiffGenes-hgnc_symbol

Genes (65): SNRNP70, U2AF2, SRSF1, YBX3, IGF2BP2, CELF3, SART3, FMR1, IGF2BP1, A1CF, YTHDC1, RBM45, SRSF10, KHDRBS1, RBM28, TIA1, SRSF9, HNRNPC, SRSF7, ZCRB1, PABPC1, YBX1, ZC3H10, RBM42, ZRANB2, SNRPB2, ZFP36, EIF4B, DAZAP1, EIF2S1, HNRNPA1, PABPC5, IGF2BP3, PTBP1, CNOT4, QKI, SRSF3, RBM5, ZNF638, FXR2, RBM38, FXR1, RBM47, NOVA2, HNRNPCL1, RBM41, RALY, RBFOX1, SNRPA, RBM6, SRSF2, CPEB3, KHDRBS3, NUCLEOLIN, PPRC1, TARDBP, RBM8A, SF3B4, ELAVL3, HNRNPDL, ACO1, G3BP2, MATR3, ELAVL2, KHDRBS2
Column: media-3.xlsx-RBP_motifs_moreDistal_iN_SCZ-motif_rbps

Genes (628): UBE2H, NRBF2, CYP51A1, PDP1, SPON1, UNC13A, HS6ST3, CITED2, SCAMP2, SATB1, PRSS23, RAB6A, MTRF1L, VAPA, CCDC50, NUDCD2, NOL4L, PLPP6, IPO9, PDZD8, SMC1A, KBTBD2, RABEP1, ZFP91, ILF3, ZNF611, UBFD1, MISO1, TMEM183A, TGOLN2, PCDHB2, IQGAP1, GATAD2A, PTCHD1, RLIM, ATP6V1C1, PPM1B, CHML, KCND3, VPS35, RNF168, LRRC14, KCTD16, WDR37, CASK, FOXJ3, CUL4B, POLR3A, DYNLT3, ZNF43, FSD1L, ULK2, NUCKS1, MARCKS, TSFM, ENAH, CLDND1, BAALC, DDAH1, PDE4D, ZDHHC24, PTAR1, ARMC9, TENT4B, POLK, LMBR1, CTNNBIP1, SGCB, SPOCK3, USP47, SLC38A1, LRP3, HEY1, TLN2, LIX1, SPRED3, HNRNPC, NAA10, KLHL7, RRAGD, UBTD2, CHM, LMBRD2, RABIF, PHYHIPL, SLC22A23, MPZL1, MTMR7, ZNF484, IGSF9B, SCN3A, PRELID3B, GNPNAT1, ELMOD2, WBP11, ARL4A, MIOS, ACLY, FBXL18, RIMS4, DNAJC5, ZNF283, DGCR2, GPATCH8, CLINT1, CGGBP1, RUBCN, ELOVL4, FANCF, C3orf38, UBE2K, TMBIM6, WDR26, DERL1, INTS7, TMCC3, TOB1, PREP, NCALD, TMEFF2, LMAN1, XBP1, UGDH, RNF114, AP3M1, ARRB1, SYT1, UTP15, ANKRD28, ADAM23, SLC25A46, EPN2, LARP4, PHLPP2, TTC28, SEMA3E, ZDHHC18, IKZF5, STXBP1, ATRN, FIGN, SIX1, SH3GLB2, RIMOC1, KIF1B, PDP2, ZC3H13, RAB39B, ZFX, GALNTL6, DNAJC18, KRCC1, PLAA, CLASP1, IFT57, ADAM11, DCUN1D4, SLC9B2, MTX3, G3BP2, RCAN2, BORCS5, HLTF, STX16, SLITRK1, SOX4, CPSF2, GRIA1, SH3PXD2B, ZCCHC10, RTL8B, GNB5, SCFD2, RAB14, CMTM4, C14orf132, GLRB, WARS2, CNOT8, BID, DIP2C, TMED10, CAND1, ZFHX4, FSTL3, MAPRE2, HNRNPDL, HTT, NUP58, PNPO, ATP2B2, DLD, API5, DMAC1, TRIM44, WBP1L, RAB40B, DTX4, CBFB, GLUL, WIPF3, PPP6C, TBX3, TRMT9B, NFASC, CREBZF, PID1, DCP1A, COMMD9, SSX2IP, TIMCC, SPOCK1, B3GAT2, AP2A2, NFYA, TES, CYB5B, PSMD10, SPECC1L, MYEF2, THUMPD3, SV2C, ARL6IP1, SCG3, MON1B, PRP4K, MTR, MRPL17, TTL, MPP2, RPRD1A, ZNF791, ILRUN, ASB8, SEC61A1, DSTN, DDHD1, TMEM151B, FBXO3, NARS1, DGAT1, ATP2B4, SFT2D3, PPP1R9A, ZMIZ2, NLN, PITPNM2, HUS1, PGGT1B, CPLX2, PGBD5, AP4S1, GNAL, CSGALNACT2, CCN3, ACVR2B, DHCR24, NF2, CHD9, UBQLN2, SCD5, RND3, NCBP2, PWWP3A, PCDHB5, LHFPL6, RALA, PEG3, MTMR9, SRRM4, TUBGCP4, PPIP5K2, SH3GLB1, RERE, GLS, SLF2, PCMTD1, SORT1, ZMYM6, PPIG, SLIT1, SMG1, PMPCB, LYRM7, MRAS, SEC22B, PTPMT1, CELF2, NR1D2, CYB561D1, RALGAPB, TBC1D14, BAG4, ITGAV, UBXN7, SH3RF1, SYT6, HYCC2, CFL2, CTIF, ST7L, TP53RK, PPP1R12B, TMOD3, SIRT3, CASTOR2, C22orf39, PHF24, DDIT4, USP22, ARF6, PPP1CB, PRDX6, HIC2, TTLL11, TMEM132B, ZC3HAV1, RABL3, SGCD, PABPC5, KIAA1958, ARB2A, RET, PAK1, CFLAR, ARHGAP28, WDFY1, DIPK2A, MID1, GPR155, NTMT1, C11orf87, GNG4, SEPHS1, FBXO41, ANKRD46, BPGM, BBS7, QSOX1, GRK6, IRGQ, FRRS1L, SDC2, RBM11, CLVS1, DHODH, SLC35D4, AP5M1, ANKFY1, MXI1, PLEKHM3, SLC16A2, ATP5MC3, SH3BGRL, TMOD2, EPHB2, ARK2C, ATP5F1E, MGAT5, DZIP1, EXOSC6, FAM162A, CCDC6, PPFIBP1, PPP2CA, HMGN4, RAB11A, CDHR3, PTPRT, RHOF, TRIM25, INPP4A, OLFM1, TMEM86A, TECPR1, DIXDC1, LRCH2, MSANTD7, DNAJC10, PPP2R3A, TFB1M, DENND1B, PERP, MLYCD, SLCO5A1, WSB2, ANAPC13, MRPS33, PAFAH1B1, KLHL28, GPC1, ATF6, PITPNC1, PRICKLE2, C11orf71, ZNF667, RBM24, ZNF562, CCDC93, KCTD2, ZNF827, CPLANE1, HDIP1, EPB41L1, ZKSCAN1, GPR107, SUPT7L, GSK3B, PNISR, ICA1L, AKR1C2, DNAJA2, CDON, C21orf91, PIK3R3, PWP1, CNPY2, GXYLT1, FAM81A, RPS29, LYSMD3, PPM1F, SEMA4F, EIF2AK2, CAMK4, STAT5B, GPATCH2L, SLC36A4, ADGRG2, FOXK2, NIPSNAP2, PDCL, RNF141, ZFP36L1, SEPTIN11, BCLAF3, ATP8A2, KIF21B, PPP1R3D, ANKRD9, SPOUT1, ZNF207, SNX19, ANKRD13C, VTI1B, CDIN1, CCDC43, EXOC2, RPL27A, KIF3C, RAB1A, ATRNL1, ACOT9, SPSB1, KRR1, SMARCC2, GATC, MAPRE3, MRPS22, NDUFAF7, CDKN2AIP, NEDD4L, TCP11L1, FHL1, UBE3A, VASH1, MBLAC2, MAP4, C14orf119, KAZN, CCSAP, CCNG2, MAP1LC3B, TBC1D12, GPATCH11, FOXN3, MYT1L, MEX3D, LNPEP, DCP2, ZBTB2, PEX10, HSPA12A, TMEM245, IQSEC1, CPEB2, POU4F2, MMAA, SMIM15, STX1B, TIMM10B, KIF1A, TRIM67, MGAT2, PIK3C3, NQO1, RAB8B, HGSNAT, CYLD, DBT, OSBPL6, DNAJC11, SULT4A1, UBQLN1, RAPGEF1, APPBP2, SNCA, FAM171B, BBS5, SCN8A, NDUFS1, DAAM1, AP4E1, MCL1, KHK, SLC7A6OS, CNNM1, NDUFV3, PAAF1, TMEM229A, SIKE1, HUNK, ZNF616, GRAMD1B, ST8SIA3, SSH2, METTL9, DLG3, LYST, LDAF1, TMEM131, ZNF138, STYK1, NPLOC4, CPEB1, ZC3H14, OXSR1, RBBP9, CFAP410, YY1, AGPAT3, DLAT, RCCD1, ZNF436, TMEM70, ARID1A, RPAP2, ZNF566, MAP3K9, CIBAR1, FZD3, NKX6-1, CRTAP, MED29, HSDL1, NHLH2, HMGB1, ABT1, PSENEN, CSNK2A1, VSTM2B, CSNK1D, ABR, TXNL1, UBE2A, NBN, RAP2B, MACIR, LANCL1, ZNF248, RPGRIP1L, UBA2, ERO1A, KIF2A, XPOT, PCMTD2, MAPK8IP2, TMEM120B, LRP12, SINHCAF, BORCS7, CCDC85A, RBMS3, LRP11, GLYR1, CD200, ATP6V1G2, DNAJC15, RBM18, CCSER2, ZFAND6, CAMKK2, SPIN1, TAPBP, ARRDC3, ADD3, SMG7, PNRC2, DYM, MMD, SHTN1, UNC5C, GOLGA3, SMAD4, GPR85, IDH3A, LNPK, YTHDF2, OPN3, PUM2, DRP2, KDM6A, FOSL2, GABPA, JPH3, TMX4, BMP2K, KCTD12, ECD, CPEB3, RHOBTB1, ADAM22, DIS3, CLSTN2, USP25, AIMP1, SGMS1, SERP1
Column: media-3.xlsx-DiffAPA_iPSC-geneSymbol

Genes (358): SLITRK4, TXNDC17, MYADM, MRPS23, N4BP3, KCNA1, MRPL19, ZMIZ2, LYRM2, TIMM13, PLEKHA3, MBD5, LMLN, MTRF1L, ECPAS, DMWD, RAC1, HMGCS1, STX6, SLC23A2, WBP4, PMPCB, NMT1, GLG1, VPS13A, CTNNBIP1, CHST15, LSM3, TRIM4, NUP93, TRAF3, IP6K1, RPRD2, GALNT13, H6PD, FUT9, DR1, MTF1, MTX3, XKR4, TMEM151B, RTL6, RBM34, STAT3, TBC1D24, FOXK1, ZKSCAN5, ENDOD1, ARHGAP32, JRK, MTSS1, VPS35, APBB2, SMG9, KIAA1143, PURB, AUTS2, ANAPC16, ARF6, SMAD5, FGF12, PEX10, PLEKHM3, PAK3, LMO4, PTPRE, KDM2A, EXOSC6, SF3B3, EIF4E3, MAST4, NRIP3, USP35, RNASET2, KLHL13, SHTN1, CHKA, NCALD, EGR1, GRIN2A, PITPNM3, CSRNP2, TRPM7, KLHDC2, MOB1A, EPB41L1, ESRRG, NSD1, ATRX, DHCR24, AP4S1, ASH2L, PUS7L, C11orf87, TET3, LARP1B, RPAP2, SNX27, QTMAN, ELP3, CSNK1D, ZNF142, KCNS2, DSE, WSB2, CHRM3, PEX11A, CALM3, CEP57L1, RAD54L2, SYN3, KCND3, RYBP, DELE1, PIK3CA, PPP1R3D, SLC38A2, BDNF, DNAJC5, GPR83, GRK5, RNF170, GPATCH2L, GRAMD1B, CCND2, TBL1X, KAT7, PALM2AKAP2, MTPAP, MRPL42, PRKRIP1, FANCF, KCTD12, KRR1, SV2B, MGAT5, TLNRD1, UTS2B, HDGFL3, PGP, NDRG4, ZNF471, CDADC1, FBXO22, PGBD5, EIF3M, CASK, WNK1, SLC60A2, ZFYVE9, LRPAP1, PPP1R7, MARCKS, CALCOCO1, FAM204A, ILF3, SFT2D2, IQCK, PDZD2, LRRC59, CACNA1E, DDHD1, MEF2A, FLYWCH1, CREBL2, MDM2, SLC7A6, SLC20A2, SLC25A4, LONRF2, CLVS2, DENND4A, SLITRK5, KIAA0930, MLYCD, FBLIM1, SEC62, RBBP9, EPHA7, WSCD1, SP1, STT3A, USP47, CLSTN2, LMBR1, SALL3, NDUFS1, FAHD2A, SLC2A4RG, ELP1, CDYL2, MGLL, TAF3, PITPNC1, DNAJC21, SHANK3, BMPR2, SPMIP4, SMAD4, TECPR2, DENND1B, UBE2W, MON1B, MEF2D, NTRK2, CORO1C, ATRNL1, TMEM70, MATR3, FOXN3, ZDHHC5, ATP2B2, CLTC, ADGRL1, CCNDBP1, MED28, KCTD2, CACNA1B, TIFA, SLC6A1, MTDH, RPL37, RNF138, ILDR2, MAP3K9, PIAS1, KLF13, B3GNT4, BRD3OS, GATAD1, LMTK2, SPTLC2, KLF9, LHFPL2, NEGR1, CIBAR1, ANK1, MTFR1, EFR3B, PDE4A, FAIM2, HIF3A, CCR10, DCTD, PPM1H, CTXN2, ADNP2, RHEB, NUDT16, SRRM4, TIAM2, CILK1, RLIM, SH3PXD2A, AP2A2, CCDC127, HDLBP, DISP2, SMARCE1, CNR1, LRP10, PAGR1, TSC1, BHLHE41, CAND1, DIRAS2, ARIH1, AS3MT, STRBP, GNG7, SLC22A23, FGF13, EML5, PTDSS1, POLR1B, MEF2C, LRRC4, RTCA, ICA1, SETDB2, MAPKAPK5, ACTR3, KALRN, UNC5B, PWWP3A, RASAL2, GOLGA8N, NOL4L, UBE3A, OTUB1, CAB39L, TMEM178B, TRIP12, CBLN2, IDH3A, RALGPS1, ADD2, PPP1R12B, AGAP1, PCDH7, ZC3H7B, ILRUN, ETFBKMT, JPH3, TTBK2, LRRC47, ADH5, STIM1, SYT16, ASAP1, SLC6A8, CAMLG, EEF2K, MAP4K2, RAB3B, HAUS6, DTX4, RPS14, ACTR10, UHMK1, KCNQ3, MPPED1, MCC, PLEKHA2, SNORC, DYNC1H1, AHI1, CNOT7, ATP11B, PDXK, BDH1, SCN2B, PEG10, VCPIP1, GNL1, PANK2, GET4, PSENEN, AGAP2, GNAL, BAG5, ERO1A, DNAJC16, AFF2, TRAF4, SPPL3, TIMP2, IRF2BP2, GRB2, PHLPP2, SRSF10, BRD3, CALB1, GRIK3, PACS2, RTN4RL1, MTREX, CITED2
Column: media-3.xlsx-DiffAPA_PM-geneSymbol

Paper: PMC10802452
